Paper: PMC10239863
Source: Rummagene, which extracts columns of genes from supplementary tables. Genes are given as human symbols even where the study used another organism, and not in the table's order.

Column: Table3.xlsx-pData-Supplementary_Table_3_Marker_for_guiding_cell_annotation
Caption: Click here for additional data file
Genes (33): PTPRC, CEACAM1, MS4A1, CCR3, FCER1A, TCF7, HLA-DRB5, CD160, CD79B, CD3D, HBB, CD14, CD3E, FCGR3A, ITGAM, CD22, CD68, IL3RA, HLA-DRA, CD8B, CD19, CD3G, ITGAX, PF4, IL7R, FCGR3B, PPBP, CD247, CEACAM8, ID2, CD8A, CD79A, HLA-DRB1
